Paper: PMC10724788
Gene lists read by software from the paper's tables and supplementary files (Rummagene). Names were converted to human gene symbols, whatever the organism studied; row order is not kept.

Column: eajm-55-3-218.nxml--Gene_Symbol
Caption: As can be understood from **Table 2**  List of Common Neuronal DEcircRsAdjusted P ValueFLNAATP6V1ACAPNS1NAMPTUBN1COL14A1SAMD4BSEC22CNXNPFKLPDPRRIN2RGS22CGGBP1EXPH5EIF3EADAMTS13THOC2HDAC1PCPDK3SH3BGRLNUDCCNTN4
Genes (9): ADAMTS13, THOC2, SH3BGRL, PC, NUDC, EIF3E, PDK3, CNTN4, HDAC1
